Paper: PMC4325683
Gene lists read by software from the paper's tables and supplementary files (Rummagene). Names were converted to human gene symbols, whatever the organism studied; row order is not kept.

Column: bbi-9-2015-001.pdf-26-ULP1
Genes (6): ABCE1, GRWD1, SNU13, SUMO1, UBE2I, UTP3
